Paper: PMC10851301
Gene lists read by software from the paper's tables and supplementary files (Rummagene). Names were converted to human gene symbols, whatever the organism studied; row order is not kept.

Column: mmc2.xlsx-Sheet1-Unnamed_110
Genes (51): CAD CCNA1 CCNA2 CCNE1 CCNE2 CDA CDADC1 CDKN1A CDKN1B CDKN1C CDKN2A CDKN2AIP CDKN2B CDKN2C CDKN2D CMPK1 CMPK2 CTPS1 CTPS2 DCTD DHODH DPYD DPYS E2F1 E2F2 MDM2 MDM4 MYC MYCL MYCN RB1 RBL1 RBL2 RRM1 RRM2 SLC28A1 SLC28A2 SLC28A3 SLC29A1 SLC29A2 SLC29A3 TP53 TYMS UCK1 UCK2 UCKL1 UMPS UPB1 UPP1 UPP2 XTBD1
